Paper: PMC11565890
Gene lists read by software from the paper's tables and supplementary files (Rummagene). Names were converted to human gene symbols, whatever the organism studied; row order is not kept.

Column: nihpp-2024.10.28.620711v1.nxml-Table_2-Diagnosis
Genes (4): TWNK, SPTBN2, ATXN3, CACNA1A
